Paper: PMC3446826
Gene lists read by software from the paper's tables and supplementary files (Rummagene). Names were converted to human gene symbols, whatever the organism studied; row order is not kept.

Column: v1.xml-Table_2-TargetGene
Genes (10): SLC26A7, LEMD3, ZNF516, GMFB, MIA3, TIMM9, CDK19, CCDC88A, TMEM106B, ETNK1
